Gene lists read by software from the paper's tables and supplementary files (Rummagene). Names were converted to human gene symbols, whatever the organism studied; row order is not kept.

Genes (8): IL4, IL9, CALCA, IL2, IL17A, IL7, IL13, IL6
Column: pnas.2410653121.sapp.pdf-59-IL-12_p40_p70

Genes (21): KCNK5, KCNK3, GPR4, TRPC5, ASIC4, TRPA1, TRPC4, KCNK2, TRPV4, TRPM7, GPR132, GPR68, TRPV1, GPR31, ASIC3, ASIC1, GPR151, KCNK9, ASIC2, KCNK16, GPR65
Column: pnas.2410653121.sapp.pdf-64-Unnamed_0

Genes (10): CCL2, CCL8, IL4, IL11, TIMP2, IL6, CXCL9, IL15, CCL5, IL17A
Column: pnas.2410653121.sapp.pdf-65-Cytokine

Paper: PMC11665855
